Source: Rummagene, which extracts columns of genes from supplementary tables. Genes are given as human symbols even where the study used another organism, and not in the table's order.

Genes (26): CD14, CD19, CD2, CD209, CD24, CD4, CD40, CD44, CD63, CD69, CD81, CD86, CD8A, CD9, F3, GP9, ITGA5, ITGB1, MCAM, NCAM1, PECAM1, PHB2, PROM1, PTPRC, ROR1, SELP
Column: 41417_2022_Article_466.nxml--Capture_antibody
Caption: In this study we included samples from patients diagnosed with AML (n = **3**)  List of antibodies used as capture antibodies bound to the polystyrene particles in the multiplex platform [24–27]mIgG1REACD9CD63CD81CD1cCD2CD3CD4CD8CD11cCD14CD19CD20CD24CD25CD29CD31CD40CD41bCD42aCD44CD45CD49eCD56CD62PCD69CD86CD105CD133CD142CD146CD209CD326HLA-ABCHLADP/DQ/D RMCSPROR1SSEA-4

Paper: PMC9663305
